Paper: PMC11445485
Gene lists read by software from the paper's tables and supplementary files (Rummagene). Names were converted to human gene symbols, whatever the organism studied; row order is not kept.

Column: 41598_2024_Article_73725.nxml-Table_1-Gene_symbol
Genes (20): ANXA3 APOD ARHGDIB C3 CD74 HLA-DMA HLA-DPB1 HLA-DRA HLA-DRB3 HPGD IFI6 IGFBP3 ITGAM LIPH PLAAT3 S100P TRIM29 UCHL1 VAMP8 VGLL1
